Paper: PMC10024007
Gene lists read by software from the paper's tables and supplementary files (Rummagene). Names were converted to human gene symbols, whatever the organism studied; row order is not kept.

Column: 10815_2023_Article_2773.nxml--Gene
Caption: RNA, following the manufacturer’s instruction, and DNase I was added in lysis solution at **1**  List of primers used for quantitative PCRACTBCDX2CGACGBCYP11A1DPPA2ESRRBGAPDHGATA2GATA3GCM1HSD17B1KLF17KRT19NANOGOCT4PGFPRDM14REX1SOX2THY1VIM
Genes (20): ACTB, CDX2, CGA, CYP11A1, DPPA2, ESRRB, GAPDH, GATA2, GATA3, GCM1, HSD17B1, KLF17, KRT19, NANOG, PGF, POU5F1, PRDM14, SOX2, THY1, VIM
